Paper: PMC10087374
Source: Rummagene, which extracts columns of genes from supplementary tables. Genes are given as human symbols even where the study used another organism, and not in the table's order.

Column: IJLH-45-53-s011.xlsx-Table_S1_Diff_all-Gene
Caption: with hyperleukocytosis and 1109 AML patients with non‐hyperleukocytosis. Altogether, 1229 DEGs were detected (Table **S1**)  Table S1 DEGs between the hyperleukocytosis groups and non‐hyperleukocytosis groups, FC >2 and p < 0.05  Click here for additional data file
Genes (1212): SEZ6L2, ZSCAN4, PTGFR, SPOCK2, TLCD4, MS4A14, IL23R, RAB3C, VAT1L, RIMBP2, ADGRF1, CTRC, CLEC10A, NYAP1, MMP1, IL12B, RAP1GAP, CTNND2, FHL2, FERMT2, CFAP74, SLIT2, PDE5A, PHF24, HAP1, WDR49, KIRREL1, NCR2, CD300E, IL13RA2, ELOVL7, SDC1, DLX3, TMEM132C, MAGEE1, ABCC9, PGF, LMOD1, AQP8, PRR35, LGALS1, ZNF98, EYA4, SLC6A9, NPNT, TREH, OLFM2, FCGR3B, ONECUT3, VWA5B2, TTLL8, FOXI1, ZDHHC11B, NECTIN3, WNK3, SLC2A1, LGR5, FMO3, OASL, MAT1A, APC2, STEAP2, RNASE6, ANKRD35, RORA, C11orf91, PRRT2, C9orf153, GARIN1B, SLC25A37, CDH19, OR51E1, CACNA2D2, RNF150, SLC16A9, RAG2, PRKG2, RAPGEF5, GCM1, ABHD16B, GABRA2, COL6A5, ESRRG, PCDHB4, OR2W3, LILRB2, AQP1, RASGRF2, DCDC2, MAP3K6, SIX2, FZD5, ZDBF2, GLI3, RNF152, RSAD2, PKDCC, VCAN, TLDC2, CLDN16, HSPA12A, FGF9, NSG2, DLG3, C6orf141, SLC6A8, PARVA, IGF2, ITGA7, LRRC9, PYGM, PCDHB9, ABCG4, ATP8A2, ADGRL2, APOD, POSTN, APBA2, GJC1, REG1B, LIFR, CALB2, GDA, ANO1, PLAT, RGMB, CCR2, CD248, PGPEP1L, F7, GATA6, EPSTI1, ARHGEF25, CXCL9, COL1A2, CCL20, PCDHB3, RND3, CA4, OPTN, GMPR, JAML, ELAVL3, SEMA6D, GSDMC, CCDC170, MIA2, IL17REL, SFN, RTL1, ECEL1, VSIG1, IRX6, CDKL2, FNDC4, SPINK4, RHD, ADAM32, GREB1, RLN3, RIPK4, FRMPD3, ALAS2, APOB, FREM3, SH2D5, CD1A, PDZD4, FN1, MLNR, TRIM10, ST6GAL2, CLIC5, PPP4R4, SPEG, B3GNT6, NHSL2, SLC2A7, GCKR, CD28, CH25H, CTLA4, ENKUR, SPX, SLC25A47, GPR15, IBSP, FASLG, SPTB, PCDH1, PTH2, MOV10L1, CSF2, STS, RUNDC3A, FGD5, PRSS22, CTTNBP2, AIRE, RCAN2, MYL4, GABRG1, CYP2C18, SLC28A1, BPGM, COL6A2, TDRD10, DUSP8, ASGR2, LOXL1, ZNF423, GPX8, ITLN1, FHDC1, SLC51B, FIBCD1, SLC6A20, MIXL1, AK7, STPG3, HBZ, NFIB, RASEF, GALNT5, ARSI, POU6F2, GJA3, CATSPERB, LAMC3, TNXB, ADAD2, PDIA2, CCR7, HPSE2, ERICH4, TMCC2, IRX2, CTAG2, PCK1, CLDN6, UGT3A2, GDPD4, CDH2, ARHGEF10L, PDE10A, DPYS, CXCL11, ELOVL2, PRKD1, ST6GALNAC5, TRH, NOVA1, BICC1, SLC4A1, S100A11, CRISP3, MDGA2, LSMEM1, GRIK2, TBX21, IFI27, ICOS, AMPH, SOX8, MAGEA1, CD6, GNAT1, WIPF3, LMAN1L, CSPG5, MYO3A, RNASE13, C1orf226, ACSL6, NLRP6, CACNB2, MBOAT2, RAI2, RGPD3, SPIC, ACR, KCNJ10, CD1B, KCNJ12, FAP, SLCO2B1, PRDM14, MMP16, HRK, TMEM176B, CD3E, TMEM26, HOXC6, MARCO, SLC46A2, FUT1, PLA2G4F, MLPH, MNX1, EVC, BACH2, PTPRN, PTPN21, CLDN1, TGFBR3L, CNDP1, ARX, CR1L, DLL3, WNT9A, SLC10A2, ASPG, GP5, MATN1, MS4A4E, PLEK2, KLHDC8A, CSPG4, TMEM150B, DLK1, AMPD1, NT5C1A, HBA2, FXYD3, ROBO1, HBQ1, RGS9, PCDHB2, KRT79, FEV, LONRF2, IL6ST, C1orf141, CLDN3, DHH, SCN7A, ATRNL1, SPDEF, PMEPA1, GFY, EPHA10, DNAH2, LPO, FAM135B, ASIC4, REG1A, OR5AU1, CDHR1, HS3ST2, MKX, ANO4, TNIP3, RD3, GLIS2, IGFN1, LHX9, ALPP, RSPO3, SLC22A14, HEPACAM2, HMCN1, FAM163A, LAMB4, ADAMTSL1, KLF1, CD1D, SLFN14, NCMAP, ADAMTS12, A2ML1, GUCA1A, TCF24, ZNF727, CAMK2N2, CX3CR1, CYP27C1, SOX6, ABHD17C, TMC5, PRSS16, TSPAN6, VIPR2, FAM186B, HOXD9, MARK1, CLIC2, OTOG, TPH2, IL6, HMBS, PCDH10, CBR1, FOLR1, NOSTRIN, ZCCHC12, SACK1F, POU1F1, CSMD3, ADRA2C, OLFM3, GRK7, MAB21L4, PEAR1, NKX6-3, CATSPER1, OR13A1, NUAK1, PLPP2, ALOX12B, TMEM98, EMX2, TRPC4, COL6A6, B3GAT1, KIAA1671, RBM20, CD226, CDK5R1, NTNG1, SLC17A7, IL40, PDE4C, IFI30, PDE1A, NR0B1, CACNG3, OR56B1, LRRN4CL, RASSF4, BRSK2, LEP, PPBP, LRAT, ANKRD45, DIO2, CXCL1, KRT80, TPRG1, NUTM1, TUBA3D, FBLN5, CES1, KLC3, CA3, CSMD2, XK, BMP8B, SBK2, PCSK9, C5orf47, ISM2, MISP, LY6H, KRT16, EPCAM, MCAM, PRR29, DAZL, TUSC3, DUSP26, CAMKV, PPP2R2B, POU3F1, GPR158, CLEC4M, KRT13, WTIP, MID1, PAX2, MRPL24, PPP1R1C, RBM24, SELPLG, BCL6B, PLSCR4, CHST13, LINGO1, CD5L, NEURL3, PYGO1, AKAP19, GDF15, CD163L1, RBM11, UNCX, TMEM125, ENHO, SIGLEC9, FGF5, SLC30A10, KREMEN1, TJP1, EOMES, RHCE, LUM, ALOXE3, LY86, FOXD1, PCDH18, HAPLN1, SIGLEC7, POU5F1, GUCY1A2, OCA2, KLF15, TMPRSS11F, SVEP1, CLEC4F, LY6G6D, BAAT, LRRC63, RASAL1, RIPOR3, BHLHE23, UNC45B, HOXD10, FFAR4, ARFGEF3, LURAP1L, MT1H, NKX2-5, ADAM30, CPEB1, NPR1, SEMA5B, S100A4, SLC7A11, DEFA1B, MYO3B, HBB, BEX1, SLC13A4, KRT1, PRAME, POU4F1, ABCB5, C1orf116, HORMAD2, LINGO2, KIF19, BEND2, CTTN, EPB41, LY6G6F, CD14, BMP3, SEC14L2, CLDN11, NLRP12, CAMK1, MMP17, RGS22, MTMR11, SHC3, SLC2A4, DSC3, TMEM151A, ACHE, RASSF6, PNMA2, TDRD1, CD180, PFN2, KCNIP3, FGD2, SCGB3A2, SIM1, PCDHA9, ZFHX4, COL3A1, RHAG, TAC3, ERBB3, ANKRD65, SGCZ, F2, PCDH15, FCER1G, MCF2L, SLC37A2, SAMD5, PCSK1N, SLC30A2, CADPS, INS-IGF2, PCDH17, HOOK1, CNN1, GPR68, PITX1, ZNF483, NTM, FIGN, AHSP, HAS1, VWA5B1, CRIP1, ADIPOQ, S100Z, LIPH, CYP4F22, TNFRSF8, LY6G6C, CD300C, TUBB3, SLC38A11, DAAM2, C1QTNF5, PDE1C, ARTN, SH2D4B, SCIMP, MAB21L1, PODN, STRA6, COL15A1, BMP6, MYOD1, LPL, TPO, NR2F1, SH3BGRL2, DOK6, CDH23, OLIG1, BMP10, FEZ1, TRIM58, KLHL4, CXXC4, MUC13, STAB1, GASK1B, HOXC10, TNS1, DTX1, FJX1, GLIS3, KCNJ16, NAP1L3, ITK, GAB4, IGF1, NALF2, CFAP46, CD1C, ART4, GAD1, PNMA5, HAS2, CCL1, RBFOX3, MYOF, FUT3, ITGB4, ZIC2, MMP13, LHX6, CMA1, NEXMIF, FHOD3, OLFM4, LHX3, TAL1, FOXQ1, SLC45A2, CSRNP3, C3orf52, S100A10, DHDH, CLIC6, ATP6V0A4, CTCFL, METTL24, FMOD, MS4A4A, GYPE, EDAR, ZNF366, CPB1, MMP7, CPNE8, ATP2C2, HMHB1, PRRX1, NKAIN4, SEMA3F, SPOCD1, OSBPL6, PKNOX2, ADGRD1, TMT1B, IL22RA2, POPDC3, KREMEN2, FBLN7, XCR1, KCNE4, APBB1, ENTREP2, HBD, HEY2, LGR4, ZNF462, EPHA3, GDF3, CA1, ANK1, PLAAT3, SEMA3B, DLX5, SEMA6B, CHDH, ITIH5, GFPT2, HES5, PAQR9, FUT6, SMOC2, IFIT1, ASAH2B, LILRA1, UBE2QL1, CSF3, TRIL, PRSS23, HEMGN, GARIN5B, RSPH4A, CCNJL, FNDC7, PBX4, TRIM15, SLC8A2, CAP2, CA2, NAIP, ABCB11, RANBP3L, SP7, GLI2, MET, CRMP1, TMEM176A, LRRC2, GATA5, SP8, TSPO2, CAVIN3, CKB, CLEC2L, GLYATL1, MEGF11, CYP2J2, DNAH8, HPN, CACNA1E, IL2RB, MGARP, DHRS2, TRHDE, TBX15, PTGIS, SCML1, ANK3, KIF21A, DOCK9, CELA2A, ZFPM2, YPEL4, KCNJ6, CCDC89, NTN4, ABCB6, ADRA2A, NPY1R, KRT17, SEC14L5, GRIK4, ST6GALNAC1, THEM5, ERFE, TMEM47, ENPP1, PZP, GRID2, BTN1A1, TCAF2, PLSCR2, CHRDL2, PLEKHS1, UNC5B, TMEM233, CNTNAP5, TSPAN15, EPB42, SCN5A, FOXD3, KALRN, LRTM2, ACTL7B, FAM153A, WDR72, PRSS1, FOXB1, FLRT3, CNGA1, CCNP, CNTNAP4, NAP1L2, RGS13, ZFR2, PKHD1L1, HYAL4, PCDHB11, FAM149A, KEL, KCNK9, RBM38, TNC, AQP6, SPRED3, FGF13, BEX2, CDH17, GJD4, GYPB, PPP1R16B, HR, DNAH5, DUSP4, GDF7, ASTN2, RASD2, CYP2C19, CELF3, GREM1, NRXN1, CD164L2, PRB2, CALD1, RGL3, SLC38A3, PXDNL, CNR1, FAM181B, IGLON5, SLC6A19, COL2A1, PALM, MSX1, SULF1, CYP2C9, CCL2, TNFSF11, CAMK2N1, AMOTL2, DUSP15, TPPP3, PLOD2, SLCO5A1, SOX21, MOBP, TRIM67, CYP27A1, CACNA1I, LDB3, CLVS2, RRAS, SHISAL1, GABBR1, EPB41L4B, DKK3, CRISP2, HBM, CBS, PHLDB2, OSBP2, PEX5L, CPZ, SYNE2, GOLGA8S, CDC42BPA, RIMS2, COL4A6, ATP1B2, PCDH19, ANKRD62, MRGPRE, SLC7A7, IL1A, GZMK, SLC44A4, PCDHB12, CCR4, SULF2, BEND7, RTL3, ARHGAP28, SAG, MYH6, INSM1, SAA2, PCDHB14, CDH1, TPSG1, WNT7A, AQP2, CD163, CEMIP, ART3, DPF3, TENT5C, FECH, COL21A1, C1QTNF2, OVCH1, TMPRSS4, C1QTNF9B, DMRTA2, SERPINI2, ANOS1, RAG1, KRT5, PROZ, TLL2, CER1, MFRP, TIGIT, SPMAP2L, EVC2, CYP26A1, VCAM1, CTNNA3, CBARP, TGFB2, HES7, PURG, CD247, WASF3, PRKG1, FAXDC2, DOCK6, SOX1, SHE, SPTA1, CXCL5, EFS, SIAH3, A4GALT, FAM229A, VWA2, KSR2, PI15, COL8A1, ABCG2, CHRNA6, BCAM, INHBB, CXCL12, TLR5, KLF4, SYBU, CDH6, TSPAN5, CD5, GPR78, JMY, CHAC1, SIX4, ACKR1, INA, TMEM158, CAMK4, RTL9, EPHA4, SLC6A11, SCG2, DSEL, PYCARD, KCNA2, ABCB1, FBN3, PCDH9, THY1, VGF, ATP2B2, MFAP2, IFIT1B, RHOXF2, C2CD4C, ELAVL4, ESPN, LRFN2, KCNJ3, DCLK3, CYP1A1, SKIL, MT1G, SHANK2, SSTR2, EEIG1, EXPH5, DLX2, ITGBL1, FRZB, VGLL3, HSPB7, PTCHD4, CACNG6, PABPC4L, ARHGEF37, POU4F3, SORBS1, UNC13C, INSYN2A, MRO, SPP1, TUBB1, TTLL7, MYH14, KCNN1, LRRC73, SCGN, PTGER3, DMTN, ARNT2, HBG2, SIM2, NLGN1, PDE7B, SELENBP1, SIX3, HBA1, TWIST1, S1PR5, HNF4A, C3orf70, GABRE, PCDHB5, RAET1E, TDRD5, SEC14L4, SSTR1, EPOR, COL14A1, NPTX1, TSHZ2, RPL3L, TCAP, MACROD2, KCNT2, RD3L, CLVS1, NPY, ASMT, NELL2, ADGRD2, PDZK1IP1, HPCAL4, GRM3, DCAF12, TGFBR3, GRIK3, UNC5A, UPP2, RHOJ, GPRC5B, MEGF10, HOXC4, SMIM43, TFPI2, NAPSA, CIMAP1C, PNCK, IL11, FCN3, TP53AIP1, CAMK2A, FSTL5, TSPAN11, RAB30, BDKRB2, ERAS, ENPP5, NCAN, RBBP8NL, COL1A1, SHISA7, RBFOX1, LRRC8E, GYPA, KIF26A, CYP3A5, SLC22A23, TMOD1, MAPK4, DNAJC6, SLC22A31, HIF3A, TCF7, FOXF2, BTC, EFNA2, HAPLN3, SPINK1, MXRA5, MAMLD1, CPLX3, ECRG4, OR52N4, SH3TC2, UBD, TMEFF2, SACK1E, KCNJ4, LRCOL1, COL12A1, C2orf66, COL20A1, TEAD2, MS4A6A, KCNQ2, DSC1, MUC16, LRRC15, EPHA8, PADI3, RUNX1T1, ZNF365, ATP6V1C2, HBE1, HBG1, ZNF560, SYT5, IFIT3, TMCO2, LEFTY2, SCG3, PKLR, VSTM2L, LAMP3, TUBB4A, CD274, MRAP2, SHC2, PBX1, AQP10, DLX1, HEPH, LYPD2, CALHM5, FOXH1, TPPP, AXIN2, CD8A, SLC12A5, FRAS1, SH2D1B, NOS1AP, DPYSL2, NAV3, BCL2L1, SRMS, TBX2, SLC1A6, CDHR3, RGS6, IZUMO1, TBX4, VSIG4, PRR36, NCKAP1, IFIT2, CDC50B, LGALS2, CYP26B1, NR5A1, SNAP25, COL6A3, ARHGEF12, ST8SIA2, MT1A, RNF182, CD1E, CATSPERD, NRN1, RAPSN, FOXL1, CADPS2, PCDHB10, AKAP12, PCSK6, PHOSPHO1, DOK5, SAMD3, LAMB1, RAB6B, MGAT5B, RASGRP1, MYT1, SCUBE1, ZDHHC19, CFAP65, CPS1, PLCE1, CNTN1, FOXA1, RNF180, TRPV3, CDH11, SLC18A2

Column: IJLH-45-53-s010.xlsx-Table_S3_down-Gene
Caption: (Table S1), of which 208 were upregulated (Table S2) and 1021 were downregulated (Table **S3**)  Table S3 Downregulated DEGs of the hyperleukocytosis groups  Click here for additional data file
Genes (1008): COL20A1, MXRA5, SKIL, FAM153A, APBA2, CDC42BPA, PRRT2, RASAL1, SPIC, RUNX1T1, ASIC4, RBFOX3, AQP10, TRHDE, ANKRD65, PDE1C, PODN, MUC13, ASPG, VWA5B1, F2, CRISP3, CNDP1, ZFHX4, SLC1A6, MET, RIPOR3, AHSP, FGD5, AKAP19, EPHA3, CHRNA6, BPGM, RNASE13, MFRP, SLC51B, BEND7, SYNE2, PDE10A, PCDHB12, COL6A6, NT5C1A, DEFA1B, MRAP2, IL40, TGFBR3L, CLDN16, KCNE4, MID1, KSR2, CAMK4, COL15A1, CXCL5, LHX3, LIFR, CSF2, HAS1, CPEB1, NUTM1, POSTN, PPP2R2B, NAP1L2, AQP8, NR0B1, CFAP65, RSPO3, ISM2, MISP, PRKG1, MBOAT2, MIA2, PCDHB5, GARIN1B, PABPC4L, CER1, A4GALT, MT1A, VWA2, DOCK6, FGF5, WDR72, SPX, RPL3L, UBE2QL1, KEL, DOK6, PROZ, NCMAP, COL12A1, VIPR2, CCL20, CYP1A1, IFI27, CD274, TUBB1, LY6G6C, DLX3, DNAJC6, SEMA6B, SORBS1, S1PR5, ALPP, LRRC9, EPB41L4B, ABCB1, LY6H, CADPS2, NTN4, PCDHB14, CD5L, GJC1, SLC18A2, MAMLD1, ZCCHC12, SH2D4B, TPH2, SCN5A, SPINK1, C9orf153, OSBPL6, ANO4, ONECUT3, RHOJ, KCNJ4, C1QTNF5, MAPK4, PCDH10, LIPH, LRRC73, HOXD9, TTLL8, DPF3, SIX3, PNMA2, TNS1, NYAP1, GLIS3, DLX1, GPX8, PDE5A, ERBB3, FUT6, CPZ, SMIM43, IFIT1B, CSMD2, DMRTA2, SAMD5, SEMA3B, PRB2, SLC12A5, PEAR1, FOXD3, INHBB, ADIPOQ, RTL9, NOSTRIN, SLC6A19, DOCK9, CHDH, PRDM14, PGF, PDZK1IP1, FBLN5, LEFTY2, FIGN, KRT13, FMOD, LRRC15, CKB, PTGER3, PCDHB9, HBQ1, PXDNL, ABCB6, PPBP, ANKRD62, RAP1GAP, TGFB2, UNCX, CYP2J2, GRID2, PRSS22, GAD1, NCAN, COL1A2, CRISP2, CATSPERD, GPRC5B, SEC14L2, CCNP, KLF1, GFPT2, TENT5C, OR13A1, MMP1, SMOC2, FERMT2, SLC44A4, WNT7A, TBX4, LSMEM1, FOXA1, DOK5, LINGO1, ZNF98, ACR, ELAVL4, PALM, LRRN4CL, ABHD17C, APBB1, CTLA4, IFIT1, PTPN21, SH3BGRL2, DUSP4, KCNJ3, PRKG2, TSPO2, EPCAM, CHRDL2, PLA2G4F, SLIT2, ITIH5, ADAMTSL1, FUT1, PURG, RAB6B, CSPG5, SCN7A, FAM186B, ROBO1, NKAIN4, CAMK2N2, LGR4, RGPD3, INSYN2A, MT1H, GDF3, ACKR1, CDH17, CYP27C1, SLC30A10, SSTR2, ACHE, SH2D1B, RHAG, SIX4, GRK7, CDH19, DCAF12, TDRD10, C2CD4C, DUSP8, NOS1AP, CNTNAP4, CD3E, TUBB3, KCNK9, MRGPRE, WASF3, RAG1, NTNG1, TEAD2, CDKL2, C3orf52, HEMGN, CSRNP3, SPDEF, ZNF462, LAMB1, SGCZ, SEZ6L2, REG1B, CXCL11, IL11, MGAT5B, FMO3, CELA2A, EXPH5, PLCE1, SPP1, GYPE, CDH11, CBS, HES5, GLI3, TSHZ2, KCNJ6, SACK1E, RGS13, RUNDC3A, MYL4, HPCAL4, PPP1R16B, SHISA7, EOMES, CPB1, PLEK2, FOXF2, SEC14L4, ECEL1, PCSK6, CTTN, EPHA4, AMPD1, ALOXE3, SPTA1, CLVS2, PBX4, HSPA12A, MYO3A, TREH, CDH2, FBLN7, GDA, LMAN1L, OR56B1, PCDH1, TJP1, ZDBF2, TNC, PRSS23, ATP2C2, FRZB, OASL, SPEG, CNN1, CTNNA3, KIRREL1, FLRT3, AXIN2, SLCO2B1, UNC5B, GABRA2, PNMA5, EPB42, SDC1, DSC1, THEM5, CR1L, KRT79, LURAP1L, NKX6-3, FIBCD1, PLPP2, SVEP1, EPB41, LGR5, MCAM, RIMBP2, UNC13C, ADRA2C, FECH, XK, TRIM58, CA3, MEGF10, CXXC4, PCDH9, SLC25A47, ESPN, OLFM2, NAP1L3, EPHA8, ERICH4, TNFSF11, SLC28A1, PKLR, CCR7, SIM2, SLC10A2, PAQR9, HBB, HRK, CACNA1I, INS-IGF2, ADRA2A, HAPLN3, NEXMIF, COL6A3, DLL3, RASEF, BRSK2, FCN3, CD6, KIF21A, STEAP2, CPS1, LMOD1, RAI2, HPSE2, GP5, SPRED3, SSTR1, CFAP74, WNK3, TRPV3, NRXN1, LAMP3, C5orf47, HS3ST2, C1orf226, MYH6, DNAH2, TRPC4, HIF3A, OLFM4, SEMA6D, REG1A, PCDH17, GALNT5, ZNF727, CAMK2N1, SLC6A11, HBG1, KRT17, CA1, SLC22A14, LRCOL1, GYPA, ABCB5, DLK1, NUAK1, FAXDC2, JMY, CSF3, KCNIP3, RBBP8NL, RCAN2, CTCFL, MSX1, ELOVL2, ATP6V0A4, CHAC1, C1orf116, ERAS, TRH, AQP1, OR2W3, APOD, SRMS, TUBB4A, CACNB2, MAT1A, CLDN1, OR5AU1, TSPAN5, DAZL, TLL2, HR, FNDC7, TCF7, ATP8A2, CDC50B, ITLN1, MMP13, PRKD1, SLC38A11, HES7, TLCD4, TFPI2, HBE1, CATSPERB, LEP, PDIA2, MOBP, GDF7, ELAVL3, CCR4, MT1G, HBZ, PKNOX2, HYAL4, NOVA1, ADGRD2, SAA2, HOXD10, CYP4F22, CALHM5, TAL1, VGF, PLSCR2, FHL2, KIAA1671, CPLX3, LAMC3, NSG2, ARFGEF3, BTC, ALAS2, HEPH, TMPRSS4, PCSK1N, PCDHB4, FGF13, RBM11, PTPRN, TMC5, NELL2, GPR68, C11orf91, DSC3, RHD, FZD5, CACNA1E, CLDN11, CXCL9, RBFOX1, OR51E1, PRR35, SACK1F, CNGA1, SLC6A8, LY6G6D, POU4F3, STPG3, SPOCD1, HEY2, KCNT2, IRX2, EVC, VGLL3, SELENBP1, ADAD2, SYT5, ARNT2, FRAS1, RIPK4, IL6, ADGRF1, ABCG2, TMOD1, MAB21L4, OCA2, PYGO1, KRT1, METTL24, KIF19, IFIT2, SBK2, GRM3, ACSL6, DNAH8, TPSG1, RASSF6, NTM, APC2, CCL2, ARHGEF12, IBSP, SLC22A31, GLIS2, BEX1, DIO2, NECTIN3, FASLG, TMEM151A, SOX8, NLRP6, TIGIT, IL1A, PARVA, CD164L2, SEC14L5, VSIG1, BMP3, LRRC2, TNIP3, SCML1, MAGEA1, MOV10L1, CLIC2, TSPAN15, FAP, NPY, ANK3, COL8A1, CLEC2L, HBA2, GCKR, ZNF483, GRIK4, BICC1, CACNG3, CDH1, COL3A1, FEV, CNTNAP5, PCDHB11, DLX2, LOXL1, KCNJ10, ACTL7B, GAB4, IZUMO1, INA, C2orf66, ASAH2B, COL6A2, FGF9, RAG2, PLAT, OLFM3, RBM20, TMEM47, SCG3, CYP26A1, TUSC3, TPO, LDB3, SULF1, DHRS2, RNF150, HAP1, DTX1, LRAT, COL1A1, ART3, HAS2, LRRC8E, MACROD2, SYBU, GNAT1, LRTM2, FXYD3, RHOXF2, FJX1, MYO3B, ZNF365, PYGM, OR52N4, TMCO2, LONRF2, SAG, MCF2L, PNCK, SLC8A2, THY1, RAPSN, MFAP2, TMEFF2, GRIK3, ATP1B2, IGF1, PDZD4, SPOCK2, SHANK2, PPP1R1C, ARHGEF25, GFY, NCKAP1, GPR158, F7, FOLR1, CDHR3, SPMAP2L, PDE4C, SLC7A11, HBA1, MEGF11, RGS6, FREM3, MARK1, TCAF2, CACNA2D2, PHF24, BEND2, PMEPA1, SFN, FUT3, BAAT, HEPACAM2, PCDH18, IGF2, ADAMTS12, ART4, CEMIP, IFIT3, COL14A1, AKAP12, SHE, DSEL, SLC17A7, RORA, TP53AIP1, ANO1, KREMEN1, SLC6A9, SHC3, TMEM98, SIX2, MYH14, KCNN1, SLC2A7, GMPR, FHDC1, COL4A6, CLDN6, GCM1, CCDC89, ZSCAN4, EFS, HBD, PRRX1, DCLK3, TSPAN11, OPTN, RASD2, CALB2, DKK3, BCAM, BMP6, PCDHB2, KCNJ16, CDH6, PCDHA9, KRT16, DHH, EPSTI1, HOXC6, LY6G6F, SLC2A1, MYT1, CELF3, B3GNT6, FOXL1, ELOVL7, RAB30, ADAM32, SEMA5B, SP7, BEX2, GREM1, CLIC5, EPOR, SLC45A2, KLHL4, OSBP2, FOXQ1, LHX6, SNAP25, ANK1, PFN2, NR2F1, AMOTL2, VWA5B2, CMA1, SH2D5, EEIG1, ESRRG, ICOS, BACH2, CALD1, IL2RB, STRA6, CD226, DLG3, SAMD3, MATN1, CTNND2, IL6ST, AIRE, ARSI, GPR15, CD247, EDAR, POU3F1, CBARP, A2ML1, SCGN, HORMAD2, NALF2, ZNF560, ZFPM2, MMP16, DMTN, RSPH4A, CDHR1, WTIP, EVC2, FAM181B, ITK, AK7, SLFN14, GATA5, RNF180, PRSS16, ADAM30, TBX15, ST6GALNAC5, RGMB, KLC3, C1orf141, VCAM1, PAX2, FCGR3B, AQP2, HNF4A, PCDHB3, PADI3, ST6GALNAC1, ENPP5, MRO, CA4, TBX21, ASMT, POU6F2, LINGO2, IRX6, PLEKHS1, PBX1, SLC4A1, POU4F1, KIF26A, DUSP26, CA2, ENTREP2, SHISAL1, PCK1, CLIC6, MAB21L1, SEMA3F, TWIST1, CYP3A5, CLEC4M, SP8, HMCN1, CXCL1, ST8SIA2, FOXB1, RGS9, NPTX1, CTTNBP2, TMCC2, EFNA2, MIXL1, TMEM132C, BHLHE23, DAAM2, PPP4R4, SPINK4, UNC45B, ANKRD45, RANBP3L, KREMEN2, PRAME, SLC38A3, PI15, C3orf70, DNAH5, SLC22A23, SIM1, BCL6B, TNXB, RASGRF2, MAGEE1, PCDHB10, KLF15, DCDC2, GABRG1, CD5, UBD, CADPS, GATA6, WNT9A, RTL1, RSAD2, TRIM67, PKDCC, GJD4, CNR1, HBM, FSTL5, SPTB, RND3, BTN1A1, TAC3, ENKUR, GREB1, DHDH, GYPB, INSM1, ZFR2, SHC2, NPR1, HOXC10, NPNT, HAPLN1, SLC6A20, TGFBR3, FRMPD3, SLC30A2, ARHGAP28, EYA4, COL6A5, AMPH, HOXC4, IGLON5, WIPF3, CRMP1, ECRG4, NPY1R, TMEM26, ITGBL1, NFIB, RAPGEF5, HPN, AQP6, ARHGEF37, CSMD3, FNDC4, CAMK2A, RD3, SIAH3, CLDN3, COL2A1, CCNJL, GUCY1A2, GZMK, PLSCR4, KCNQ2, TMEM233, NRN1, POPDC3, TRIM10, FBN3, TSPAN6, KLHDC8A, PCDH19, ZNF423, KCNA2, RAB3C, PHLDB2, CD8A, EPHA10, CXCL12, ENPP1, PGPEP1L, RNF182, PDE1A, DPYS, KCNJ12, GPR78, NR5A1, IL13RA2, CTRC, NEURL3, SLC16A9, RGS22, PHOSPHO1, PEX5L, SLC25A37, SLCO5A1, FOXD1, RNF152, GUCA1A, RASGRP1, GARIN5B, CYP26B1, FAM229A, IL23R, PLOD2, ARX, CD28, MNX1, APOB, SOX6, TMPRSS11F, POU1F1, ERFE, TCAP, LRFN2, B3GAT1, DUSP15, BCL2L1, ABCG4, TMEM158, HMBS, TRIM15, CDK5R1, LAMB4, IGFN1, GDF15, GABRE, PKHD1L1, RD3L, PTCHD4, CD248, PCSK9, MLNR, ITGB4, FOXI1, PTH2, HBG2, TMEM125, RBM38, C6orf141, HOOK1, KALRN, SLC2A4, RHCE, PRR36, ST6GAL2, IL17REL, TBX2, YPEL4

Column: IJLH-45-53-s003.xlsx-Table_S2_Up-Gene
Caption: non‐hyperleukocytosis. Altogether, 1229 DEGs were detected (Table S1), of which 208 were upregulated (Table **S2**)  Table S2 Upregulated DEGs of the hyperleukocytosis groups  Click here for additional data file
Genes (204): CBR1, CCL1, PRR29, UPP2, LPO, CD1E, IFI30, GOLGA8S, SELPLG, CD1A, S100A10, ADGRL2, CAVIN3, SLC37A2, CCR2, NCR2, SLC7A7, ITGA7, MGARP, MLPH, FAM135B, RBM24, STAB1, NHSL2, STS, TLR5, CD300E, EMX2, OTOG, MRPL24, SULF2, RLN3, FOXH1, S100A11, CH25H, JAML, C1QTNF2, MS4A4E, GDPD4, NLRP12, ABCB11, MS4A14, ARHGEF10L, NLGN1, OVCH1, BMP10, RRAS, PZP, WDR49, UNC5A, ADGRD1, ZDHHC11B, XCR1, LRRC63, CYP2C18, ASGR2, IL22RA2, CD1C, HMHB1, GABBR1, RAET1E, CLEC10A, MYOD1, ATP2B2, ATRNL1, CYP2C19, CYP27A1, VSTM2L, LPL, TMEM176B, CAMKV, RIMS2, CLEC4F, LY86, KLF4, CAMK1, COL21A1, CIMAP1C, CATSPER1, OLIG1, MYOF, MDGA2, ASTN2, GASK1B, MKX, ZIC2, CSPG4, IL12B, DLX5, VSIG4, HSPB7, LUM, LILRB2, S100A4, MMP17, VAT1L, CFAP46, TPRG1, SOX21, CD14, CCDC170, UGT3A2, CTAG2, NAV3, FGD2, LYPD2, PITX1, SIGLEC9, SLC13A4, NAPSA, RNASE6, SLC46A2, FCER1G, ARTN, GLYATL1, CACNG6, ALOX12B, TPPP3, CX3CR1, ANKRD35, RGL3, CPNE8, SCG2, FHOD3, GLI2, CD163, SH3TC2, CHST13, LGALS1, CD1B, CRIP1, ATP6V1C2, CD1D, SCUBE1, MMP7, NAIP, LGALS2, SERPINI2, MAP3K6, SCIMP, CES1, CLVS1, TTLL7, MUC16, MS4A4A, MARCO, DPYSL2, NKX2-5, BMP8B, SIGLEC7, FN1, GRIK2, CD300C, PTGFR, FAM163A, RTL3, S100Z, GSDMC, SCGB3A2, SOX1, VCAN, CDH23, RASSF4, PRSS1, TMEM150B, ZNF366, TNFRSF8, ABHD16B, CD163L1, FFAR4, LILRA1, POU5F1, GJA3, TMT1B, ANOS1, C1QTNF9B, KRT5, KRT80, TMEM176A, CD180, BDKRB2, LHX9, MTMR11, PLAAT3, PTGIS, TCF24, FAM149A, TPPP, FEZ1, TRIL, ENHO, MS4A6A, ABCC9, TUBA3D, ZDHHC19, TLDC2, PCDH15, CNTN1, PYCARD, CAP2, TDRD5, TDRD1, CYP2C9, PDE7B

Column: IJLH-45-53-s013.xlsx-Sheet1-Gene
Caption: were significantly linked with the OS of paediatric AML patients (p < 0.05) (Table **S8**)  Table S8 DEGs were significantly linked with the OS of paediatric AML patients (P < 0.05)  Click here for additional data file
Genes (489): CA3, LGALS1, RTL1, ST8SIA2, YPEL4, LY6G6F, SLC1A6, OCA2, CKB, CD300C, CHRNA6, BCL6B, SELPLG, ART4, ENPP5, FOXA1, IL6ST, GSDMC, FOXD1, FGF13, OR56B1, DOK5, UNC45B, CSF2, SCGB3A2, PKHD1L1, POU1F1, C1orf226, PRKG1, PCSK9, SEC14L4, CRISP3, NOVA1, PPBP, SLC25A47, INSYN2A, DOK6, SCG3, TRIM67, ATP6V0A4, SLC4A1, HAS2, SRMS, TMEM98, MDGA2, MT1A, TMEFF2, GLI2, CYP4F22, GLIS3, ANO4, RD3, RNF180, BMP6, EXPH5, CYP2J2, PNMA2, TPSG1, NOSTRIN, SBK2, TCAP, MGAT5B, TUBB3, BEND7, DIO2, SSTR1, EPHA10, PRSS16, CAMK4, GYPA, TRIL, GABBR1, RASAL1, S100A4, ELOVL2, PBX4, AKAP19, C1QTNF5, BTC, SLC2A4, LYPD2, CTNNA3, OTOG, TUBB4A, HAP1, PLEKHS1, LRRC63, IL13RA2, CD1E, ACSL6, PCSK6, PTPRN, FHL2, SLC16A9, FIBCD1, SLC2A7, LRAT, CCDC170, TPPP, MYH6, RNF150, RIMBP2, RASSF6, ABCB1, KALRN, IL1A, EYA4, ONECUT3, RNASE13, TLDC2, WNT7A, TPO, CACNG3, ABHD17C, CSMD2, CAMK1, SLCO5A1, C2CD4C, KCNT2, TMC5, ATP2B2, EFS, MSX1, NELL2, TMEM176B, BRSK2, PCDHB3, MEGF11, NPY, GLIS2, SIX3, TMT1B, C3orf52, TMEM150B, EOMES, ANOS1, MACROD2, C11orf91, RANBP3L, HIF3A, CD5, ST6GALNAC5, TFPI2, APBA2, CD6, DUSP8, CALD1, VSIG4, CPNE8, CEMIP, RBFOX3, FOXB1, TJP1, MAT1A, CACNA1E, PCDHB2, DNAH2, LAMB4, LMAN1L, NYAP1, UBD, MYO3B, AQP6, HBB, MT1G, CTNND2, ENHO, COL14A1, TPRG1, MAPK4, CYP26B1, FAM135B, PRR35, ZSCAN4, TSPAN6, MRPL24, CD1A, BCAM, LILRB2, SPRED3, CXCL1, CDHR1, GPR158, WNK3, BEX2, HEY2, STRA6, CD1C, GRM3, PTCHD4, IBSP, C6orf141, FBLN5, GRID2, FOLR1, LIPH, RNF152, RIMS2, GDPD4, GARIN5B, FAM229A, ADGRD2, SPX, TP53AIP1, MMP7, ANKRD65, CD248, TRIM15, EFNA2, CXXC4, TSPAN15, PTGIS, PITX1, CCDC89, MGARP, TGFBR3L, PLAT, DNAH8, ARSI, PRR29, COL6A6, TEAD2, TCF24, HOXC4, CPZ, NOS1AP, CD163L1, NUAK1, ZIC2, SLC10A2, ITGB4, GPX8, C1QTNF9B, DCDC2, ASTN2, TSPAN11, NFIB, TMCO2, CFAP46, NTM, PNCK, LSMEM1, KCNIP3, LGR4, TNFSF11, PLAAT3, VAT1L, ATP8A2, NCMAP, KRT80, NAP1L3, GREB1, MKX, DLX2, RAPSN, FRAS1, POU4F1, CADPS, PCDHA9, COL6A5, POU5F1, ACHE, CACNB2, SLC30A2, CYP3A5, CDH23, CBR1, TNXB, ASAH2B, BMP8B, CLEC2L, RND3, SACK1F, FMOD, PRRT2, LINGO2, RAI2, IGFN1, TTLL7, LURAP1L, RASSF4, PI15, CCL2, MCAM, ANKRD35, INS-IGF2, ZCCHC12, MS4A4E, HBE1, KRT1, PLOD2, LAMC3, VWA2, SH2D5, ALAS2, GAB4, STEAP2, FHOD3, POPDC3, KCNJ16, SEMA5B, ADRA2A, PRSS1, KCNJ6, GABRE, FGF9, MUC13, INSM1, SLC13A4, CACNA2D2, OR52N4, MT1H, CX3CR1, HOXC10, FOXH1, CAMK2N2, PDE5A, LRRC9, TREH, CD28, PFN2, AKAP12, DSEL, SP7, CD8A, AMOTL2, CRISP2, IGF2, CAVIN3, GFY, NHSL2, KRT16, PCDHB4, DPYSL2, ITGA7, LHX6, SEMA3B, MMP16, PCDHB5, CLDN3, COL20A1, UNC5B, PRR36, GPR15, SOX8, BMP3, MYH14, STPG3, RASEF, KREMEN2, CNTNAP4, HRK, TRH, CXCL5, HES7, CYP27A1, ENKUR, POU6F2, CDC42BPA, HPSE2, CACNA1I, ALOX12B, MLNR, PALM, MISP, DLX1, KCNK9, ARX, SH3TC2, ADAM32, PHF24, SEZ6L2, DNAH5, ADGRF1, LY6G6D, PLA2G4F, CLVS1, FEZ1, KIRREL1, SEMA3F, ASGR2, HOXC6, MFRP, TRPC4, KIF26A, SOX1, ARHGEF25, LINGO1, LRTM2, ZDHHC11B, ZDHHC19, PROZ, LOXL1, GOLGA8S, CXCL11, DLX3, SCGN, PGPEP1L, DAZL, CPB1, ST6GAL2, DHH, CCL1, PRSS23, NAPSA, RBM11, FAM163A, ASIC4, FJX1, RGS9, TMEM176A, IRX6, C1orf141, TIGIT, SLC7A7, WASF3, RHOJ, TUBA3D, FIGN, UNC5A, COL4A6, ANO1, ZFHX4, FAM186B, AIRE, SLC17A7, TPPP3, PKLR, WIPF3, LGR5, PYCARD, FCER1G, GDF3, SHISAL1, ADRA2C, MYO3A, CDH2, CD1D, NPTX1, PBX1, SNAP25, PAX2, PTH2, MID1, EPB41, VWA5B1, GATA6, SLC12A5, CD1B, OPTN, IL12B, S100Z, FOXL1, PZP, TRHDE, WDR72, UBE2QL1, COL15A1, SLC6A8, PLCE1, CDH6, BMP10, GRIK4, PARVA, SPINK4, BDKRB2, TDRD5, GFPT2, LONRF2, TUSC3, PCDH19, PCDH9, NKX2-5, POSTN, PTPN21, RRAS, MAB21L4, GAD1, GPR78, RBFOX1, RD3L, CES1, SYNE2, FERMT2, HPCAL4, CCNJL, MFAP2, ERBB3, CNR1
